Gene lists read by software from the paper's tables and supplementary files (Rummagene). Names were converted to human gene symbols, whatever the organism studied; row order is not kept.

Genes (15): NTF4, IL10, CCL2, IL2, TREM1, CCL5, IL4, IL6, NTF3, IL5, BDNF, IL18, IL17A, MMP9, MIF
Column: v1.xml-Table_II-Unnamed_0

Paper: PMC5001950
